Paper: PMC3783056
Gene lists read by software from the paper's tables and supplementary files (Rummagene). Names were converted to human gene symbols, whatever the organism studied; row order is not kept.

Column: or-30-03-1053.pdf-1-Gene; or-30-03-1053.nxml--Gene
Caption: expression of ABCC2 (multidrug resistance-associated protein 2) were reduced in SNRA23F and SNRA311E cells (**Table I**)  qRT-PCR array analysis of ATP-binding cassette transportersABCA2ABCB1ABCB4ABCC1ABCC2ABCC3ABCC4ABCC5ABCC6ABCC10ABCC11ABCG2
Genes (12): ABCA2 ABCB1 ABCB4 ABCC1 ABCC10 ABCC11 ABCC2 ABCC3 ABCC4 ABCC5 ABCC6 ABCG2
